Source: Rummagene, which extracts columns of genes from supplementary tables. Genes are given as human symbols even where the study used another organism, and not in the table's order.

Genes (10): ACE, AKT1, CYP19A1, ESR1, GPBAR1, NR1H4, PPARA, PPARD, PTPRC, TNF
Column: fendo-15-1430720.nxml-Table_4-Gene

Paper: PMC11284041
